Source: Rummagene, which extracts columns of genes from supplementary tables. Genes are given as human symbols even where the study used another organism, and not in the table's order.

Genes (5): C2 C3 C4A C5 C6
Column: healthcare-11-00940.nxml--Arm_Posture
Caption: **Table 2**  Durations of the collected squat dataStraight arm (SA)C2C3C4C5C6Crossed arm (CA)Hands on waist (HW)Total

Paper: PMC10094383
